Paper: PMC5651392
Gene lists read by software from the paper's tables and supplementary files (Rummagene). Names were converted to human gene symbols, whatever the organism studied; row order is not kept.

Column: BRB3-7-e00808.nxml--Target_molecule
Caption: Roter‐Gene 3000 (Corbett Research, Sydney, NSW, Australia). The PCR primers are listed in Table **2**  Real‐time PCR primer sequenceDRD1DRD2DRD3DRD4DRD5DATβ‐actin
Genes (6): DRD1 DRD2 DRD3 DRD4 DRD5 SLC6A3
